Source: Rummagene, which extracts columns of genes from supplementary tables. Genes are given as human symbols even where the study used another organism, and not in the table's order.

Genes (19): FAU, HTR1E, PSMD1, RPS13, RPS15, RPS16, RPS17, RPS18, RPS19, RPS20, RPS21, RPS23, RPS24, RPS25, RPS26, RPS27, RPS28, RPS29, RPS5
Column: foods-13-04120.nxml-Table_1-N

Paper: PMC11675739
